Gene lists read by software from the paper's tables and supplementary files (Rummagene). Names were converted to human gene symbols, whatever the organism studied; row order is not kept.

Genes (9): ABCG2, ALDH1A1, GAPDH, GASK1B, HMGN5, HPRT1, MCTP1, PCDH9, SEMA3A
Column: molecules-23-00891.nxml--Transcript
Caption: Master Mix (Thermo Fisher Scientific, Waltham, MA, USA) and sequence-specific primers, as indicated in **Table 1**  Oligonucleotide sequences used for Q-PCR analysisMCTP1RPCDH9NSBP1C4orf18SEMA3AALDH1A1MDR1BCRPGAPDHβ-actinHPRT1Β2M

Paper: PMC6017641
